Gene lists read by software from the paper's tables and supplementary files (Rummagene). Names were converted to human gene symbols, whatever the organism studied; row order is not kept.

Genes (7): COL1A1, POSTN, MMP1, ALB, COL1A2, PLAU, COL3A1
Column: GHFBB-16-401.nxml-Table_1-Display_name

Paper: PMC10835096
